Paper: PMC7414858 (part 10 of 15)
Gene lists read by software from the paper's tables and supplementary files (Rummagene). Names were converted to human gene symbols, whatever the organism studied; row order is not kept.

Column: 41467_2020_17405_MOESM8_ESM.xlsx-ROSMAP_local_KDA-Results_of_local_KDA_for_all_ROSMAP_AD_traits_gene_DE_lists_and_gene_co-expression_modules_in_the_ROSMAP_gene_BN
Caption: additional brain regions in the MSBB dataset, the superior temporal gyrus (BM22, Supplementary Data **5**)  Supplementary Data 5
Genes (574): AAK1, ABHD12, ACADSB, ACOT7, ACP2, ACSBG1, ACTL6B, ACTR1A, ADAM22, ADAM23, ADGRA3, ADGRV1, AFF1, AGT, AIFM3, AJAP1, AK4, ALKBH7, ALOX5AP, AMDHD2, AMPH, ANK3, ANKFY1, ANKRD26, ANLN, AP2S1, AP3B2, APBA2, APLNR, ARAP1, ARFRP1, ARHGAP31, ARHGEF1, ARHGEF11, ARPC5L, ASPHD1, ATG9A, ATP10D, ATP13A2, ATP13A4, ATP1B2, ATP2B2, ATP5MJ, ATP6V0B, ATP6V1E1, ATRNL1, B2M, B3GAT3, BASP1, BICDL1, BMP7, BMPR1B, BOD1L1, BOK, BORCS8, BRSK1, BRWD1, BSN, C10orf90, C12orf43, C1orf198, CABLES1, CACNA2D1, CADM2, CADPS, CALR, CAMK4, CAMKK1, CAMTA2, CAPG, CARD10, CARD8, CAVIN1, CCDC102A, CCDC184, CCDC50, CCDC57, CD109, CD37, CD81, CDH20, CDIPT, CDK14, CDK18, CDV3, CFLAR, CGGBP1, CGREF1, CHCHD2, CHGA, CHP1, CHRM3, CHRNB2, CIRBP, CIZ1, CLASP2, CLIC4, CLIP2, CLMN, CLSTN3, CLTA, CLTB, CLU, CNOT1, CNP, CNPPD1, CNTN2, COMT, COPE, COQ4, COQ8B, CORO6, COTL1, COX17, CPE, CPNE2, CPNE3, CPQ, CRACDL, CRB1, CREB3, CREB3L2, CREG2, CRELD1, CRYAB, CRYM, CST3, CTNNA1, CTSS, CXXC1, CYP2U1, CYP4F11, DCAF16, DDAH2, DDR1, DENND4B, DHX30, DHX36, DIRAS1, DLG4, DLGAP2, DNAJB14, DNAJC10, DNM1, DOCK1, DOCK5, DPY19L3, DTNA, DYNC1I1, DYNC2LI1, ECHS1, EIF3I, ELMOD1, ELOVL2, ELOVL4, EML3, EMP2, EMX2, ENC1, EPAS1, EPHX1, ERBB2, ERBB3, ERBIN, EZH1, EZR, F3, FAM107B, FAM131A, FAT1, FBXL7, FBXO9, FCGRT, FERMT2, FGF12, FIBP, FLI1, FOLH1, FSTL4, FURIN, G3BP1, G3BP2, GABBR2, GABRA1, GABRA4, GABRG1, GALNT9, GAS2L1, GGT7, GIPR, GLDN, GLRB, GLS, GNA12, GOLT1B, GPC1, GPR37, GPRC5B, GRAMD1C, GRAMD2B, GRIN2A, GRIN2B, GSK3B, GSTA4, GSTP1, HADHB, HCN2, HDAC11, HEATR5A, HERC1, HEXIM1, HHIP, HIP1, HIPK4, HLA-DRA, HNRNPH1, HRAS, HSD17B8, HSDL2, HSPBP1, HTRA1, ICA1, IKBKB, IL17RB, IQSEC3, ITGA5, ITGA6, ITGB1, ITGB4, ITM2B, ITPRIP, JAG1, KAT2B, KAT6A, KCNA1, KCNAB2, KCNB2, KCNF1, KCNJ10, KCNJ3, KCNK1, KCNMA1, KCNQ2, KCNQ5, KCNT1, KCTD1, KCTD17, KIAA0513, KIAA0930, KIF13B, KIF26A, KIF3C, KIFC2, KIRREL1, KLHL17, KMT2C, KNDC1, KTN1, LAMB2, LAMTOR4, LARP6, LDB3, LETMD1, LIFR, LINGO1, LIPA, LIPE, LMTK1, LPCAT4, LRIG1, LRP4, LRRC47, LRRC7, LRRC73, LRRC8B, LTK, LUZP1, LYNX1, MAL2, MAP1LC3A, MAP4K5, MAP7D1, MAPK9, MAPRE1, MARCHF8, MATK, MCM7, MDH2, MDK, MECR, MEF2C, MICALL1, MINDY1, MLC1, MMRN2, MOAP1, MOB1A, MOB3A, MPC2, MRPL55, MTMR7, MTR, MXI1, MYH10, MYL12A, MYO1C, MYO5A, MYO9B, MYORG, NABP2, NAPB, NCALD, NCEH1, NCLN, NCOA1, NDRG2, NDUFA5, NDUFV1, NEK3, NEURL1, NEUROD6, NGEF, NHLRC3, NICN1, NIPAL2, NISCH, NKX6-2, NMRAL1, NOL4, NOXA1, NPEPL1, NPTXR, NSF, NSMCE1, NTRK2, NUDCD3, NYAP1, OAZ1, OLFM3, OPTN, OXR1, P4HB, P4HTM, PAK1, PAK6, PAPLN, PARL, PCDHGC3, PCYOX1L, PDE4DIP, PDIA3, PEF1, PEG3, PEX16, PGBD5, PGP, PHF23, PHKG1, PHLDB1, PIP4K2A, PIP4K2B, PIP4K2C, PITPNC1, PJA2, PKN2, PLCD1, PLCL2, PLD2, PLEKHA1, PLEKHH1, PLIN5, PLPP2, PLPP3, PLSCR4, PLXNA4, PNMA8B, PNPLA6, POGK, POGLUT3, POLR2G, PPDPF, PPP1R2, PPP3CB, PPP4R2, PPP6R1, PRDX3, PREX1, PSD2, PSMB2, PTCD3, PTMS, PTN, PTPA, PTPN5, PTTG1IP, PXN, PYCR3, QDPR, RAB15, RAB31, RAB6A, RANBP3L, RAP1A, RAPGEFL1, RASGRF1, RCC1, REEP2, REEP3, RETREG2, REX1BD, RFTN2, RHOQ, RHPN2, RIMBP2, RNF152, RNF215, RNF217, RPL24, RPL27A, RPL28, RPS2, RPS8, RPSA, RRBP1, RUSC2, RXFP1, RYR3, S100B, S1PR3, SASH1, SATB1, SCAI, SCAMP5, SCARB1, SCD5, SCG3, SCIN, SCN2A, SCN2B, SCN3B, SCOC, SCP2, SDHB, SEC14L2, SECISBP2L, SEMA3B, SEPTIN10, SEPTIN9, SERPINI1, SETD1A, SGTA, SH3GL2, SH3TC2, SHKBP1, SIPA1, SLC12A5, SLC15A2, SLC27A4, SLC30A1, SLC30A3, SLC38A2, SLC39A8, SLC45A3, SLC4A2, SLC4A4, SLC5A3, SLC60A1, SLC8A2, SLCO1A2, SLCO1C1, SLU7, SMG5, SNAP23, SNRPD1, SNX33, SP1, SPACA6, SPATA13, SPATA2L, SPATS2, SPCS1, SPDYE3, SPON1, SPOUT1, SPTBN4, SRGN, SSU72, ST6GALNAC5, STAG2, STARD10, STARD8, STAT4, STAU2, STOML1, STOX1, STXBP5L, SULT4A1, SV2B, SYK, SYN2, SYNGR1, SYT16, SYT3, SYT4, TAL1, TARBP1, TCEA2, TCF25, TEK, TEP1, TFPT, TGFB1, TGFBR2, TGFBR3, THRB, THY1, TIGD5, TMCC3, TMEM125, TMEM130, TMEM144, TMEM14A, TMEM179, TMEM184B, TMEM25, TMEM47, TMX1, TNIP2, TNS3, TPI1, TRAM1, TRANK1, TRAPPC6A, TRIM45, TRIM8, TRIP10, TRIP6, TRUB2, TSPAN13, TXNL4A, U2AF2, UBE2K, UGGT2, UNC13A, UNC5A, UNC79, USP31, VAMP1, VCAN, VDAC1, VGF, VPS13A, VPS4A, VSTM2A, WDR7, WDR82, WHRN, WLS, WNK1, WSCD1, WSCD2, XBP1, YES1, YWHAG, YWHAZ, ZBTB38, ZHX2, ZNF25, ZNF334, ZNF358, ZNF423, ZNF512B, ZNF768, ZNFX1

Column: 41467_2020_17405_MOESM8_ESM.xlsx-ROSMAP_local_KDA-Unnamed_1
Caption: additional brain regions in the MSBB dataset, the superior temporal gyrus (BM22, Supplementary Data **5**)  Supplementary Data 5
Genes (572): AAK1, ABHD12, ACADSB, ACOT7, ACP2, ACSBG1, ACTL6B, ACTR1A, ADAM22, ADAM23, ADGRA3, ADGRV1, AFF1, AGT, AIFM3, AJAP1, AK4, ALKBH7, ALOX5AP, AMDHD2, AMPH, ANK3, ANKFY1, ANKRD26, ANLN, AP2S1, AP3B2, APBA2, APLNR, ARAP1, ARFRP1, ARHGAP31, ARHGEF1, ARHGEF11, ARPC5L, ASPHD1, ATG9A, ATP10D, ATP13A2, ATP13A4, ATP1B2, ATP2B2, ATP5MJ, ATP6V0B, ATP6V1E1, ATRNL1, B2M, B3GAT3, BASP1, BICDL1, BMP7, BMPR1B, BOD1L1, BOK, BORCS8, BRSK1, BRWD1, BSN, C10orf90, C12orf43, C1orf198, CABLES1, CACNA2D1, CADM2, CADPS, CALR, CAMK4, CAMKK1, CAMTA2, CAPG, CARD10, CARD8, CAVIN1, CCDC102A, CCDC184, CCDC50, CCDC57, CD109, CD37, CD81, CDH20, CDIPT, CDK14, CDK18, CDV3, CFLAR, CGGBP1, CGREF1, CHCHD2, CHGA, CHP1, CHRM3, CHRNB2, CIRBP, CIZ1, CLASP2, CLIC4, CLIP2, CLMN, CLSTN3, CLTA, CLTB, CLU, CNOT1, CNP, CNPPD1, CNTN2, COMT, COPE, COQ4, COQ8B, CORO6, COTL1, COX17, CPE, CPNE2, CPNE3, CPQ, CRACDL, CRB1, CREB3, CREB3L2, CREG2, CRELD1, CRYAB, CRYM, CST3, CTNNA1, CTSS, CXXC1, CYP2U1, CYP4F11, DCAF16, DDAH2, DDR1, DENND4B, DHX30, DHX36, DIRAS1, DLG4, DLGAP2, DNAJB14, DNAJC10, DNM1, DOCK1, DOCK5, DPY19L3, DTNA, DYNC1I1, DYNC2LI1, ECHS1, EIF3I, ELMOD1, ELOVL2, ELOVL4, EML3, EMP2, EMX2, ENC1, EPAS1, EPHX1, ERBB2, ERBB3, ERBIN, EZH1, EZR, F3, FAM107B, FAM131A, FAT1, FBXL7, FBXO9, FCGRT, FERMT2, FGF12, FIBP, FLI1, FOLH1, FSTL4, FURIN, G3BP1, G3BP2, GABBR2, GABRA1, GABRA4, GABRG1, GALNT9, GAS2L1, GGT7, GIPR, GLDN, GLRB, GLS, GNA12, GOLT1B, GPC1, GPR37, GPRC5B, GRAMD1C, GRAMD2B, GRIN2A, GRIN2B, GSK3B, GSTA4, GSTP1, HADHB, HCN2, HDAC11, HEATR5A, HERC1, HEXIM1, HHIP, HIP1, HIPK4, HLA-DRA, HNRNPH1, HRAS, HSD17B8, HSDL2, HSPBP1, HTRA1, ICA1, IKBKB, IL17RB, IQSEC3, ITGA5, ITGA6, ITGB1, ITGB4, ITM2B, ITPRIP, JAG1, KAT2B, KAT6A, KCNA1, KCNAB2, KCNB2, KCNF1, KCNJ10, KCNJ3, KCNK1, KCNMA1, KCNQ2, KCNQ5, KCNT1, KCTD1, KCTD17, KIAA0513, KIAA0930, KIF13B, KIF26A, KIF3C, KIFC2, KIRREL1, KLHL17, KMT2C, KNDC1, KTN1, LAMB2, LAMTOR4, LARP6, LDB3, LETMD1, LIFR, LINGO1, LIPA, LIPE, LMTK1, LPCAT4, LRIG1, LRP4, LRRC47, LRRC7, LRRC73, LRRC8B, LTK, LUZP1, LYNX1, MAL2, MAP1LC3A, MAP4K5, MAP7D1, MAPK9, MAPRE1, MARCHF8, MATK, MCM7, MDH2, MDK, MECR, MEF2C, MICALL1, MINDY1, MLC1, MMRN2, MOAP1, MOB1A, MOB3A, MPC2, MRPL55, MTMR7, MTR, MXI1, MYH10, MYL12A, MYO1C, MYO5A, MYO9B, MYORG, NABP2, NAPB, NCALD, NCEH1, NCLN, NCOA1, NDRG2, NDUFA5, NDUFV1, NEK3, NEURL1, NEUROD6, NGEF, NHLRC3, NICN1, NIPAL2, NISCH, NKX6-2, NMRAL1, NOL4, NOXA1, NPTXR, NSF, NSMCE1, NTRK2, NUDCD3, NYAP1, OAZ1, OLFM3, OPTN, OXR1, P4HB, P4HTM, PAK1, PAPLN, PARL, PCDHGC3, PCYOX1L, PDE4DIP, PDIA3, PEF1, PEG3, PEX16, PGBD5, PGP, PHF23, PHKG1, PHLDB1, PIP4K2A, PIP4K2B, PIP4K2C, PITPNC1, PJA2, PKN2, PLCD1, PLCL2, PLD2, PLEKHA1, PLEKHH1, PLIN5, PLPP2, PLPP3, PLSCR4, PLXNA4, PNMA8B, PNPLA6, POGK, POGLUT3, POLR2G, PPDPF, PPP1R2, PPP3CB, PPP4R2, PPP6R1, PRDX3, PREX1, PSD2, PSMB2, PTCD3, PTMS, PTN, PTPA, PTPN5, PTTG1IP, PXN, PYCR3, QDPR, RAB15, RAB31, RAB6A, RANBP3L, RAP1A, RAPGEFL1, RASGRF1, RCC1, REEP2, REEP3, RETREG2, REX1BD, RFTN2, RHOQ, RHPN2, RIMBP2, RNF152, RNF215, RNF217, RPL24, RPL27A, RPL28, RPS2, RPS8, RPSA, RRBP1, RUSC2, RXFP1, RYR3, S100B, S1PR3, SASH1, SATB1, SCAI, SCAMP5, SCARB1, SCD5, SCG3, SCIN, SCN2A, SCN2B, SCN3B, SCOC, SCP2, SDHB, SEC14L2, SECISBP2L, SEMA3B, SEPTIN10, SEPTIN9, SERPINI1, SETD1A, SGTA, SH3GL2, SH3TC2, SHKBP1, SIPA1, SLC12A5, SLC15A2, SLC27A4, SLC30A1, SLC30A3, SLC38A2, SLC39A8, SLC45A3, SLC4A2, SLC4A4, SLC5A3, SLC60A1, SLC8A2, SLCO1A2, SLCO1C1, SLU7, SMG5, SNAP23, SNRPD1, SNX33, SP1, SPACA6, SPATA13, SPATA2L, SPATS2, SPCS1, SPDYE3, SPON1, SPOUT1, SPTBN4, SRGN, SSU72, ST6GALNAC5, STAG2, STARD10, STARD8, STAT4, STAU2, STOML1, STOX1, STXBP5L, SULT4A1, SV2B, SYK, SYN2, SYNGR1, SYT16, SYT3, SYT4, TAL1, TARBP1, TCEA2, TCF25, TEK, TEP1, TFPT, TGFB1, TGFBR2, TGFBR3, THRB, THY1, TIGD5, TMCC3, TMEM125, TMEM130, TMEM144, TMEM14A, TMEM179, TMEM184B, TMEM25, TMEM47, TMX1, TNIP2, TNS3, TPI1, TRAM1, TRANK1, TRAPPC6A, TRIM45, TRIM8, TRIP10, TRIP6, TRUB2, TSPAN13, TXNL4A, U2AF2, UBE2K, UGGT2, UNC13A, UNC5A, UNC79, USP31, VAMP1, VCAN, VDAC1, VGF, VPS13A, VPS4A, VSTM2A, WDR7, WDR82, WHRN, WLS, WNK1, WSCD1, WSCD2, XBP1, YES1, YWHAG, YWHAZ, ZBTB38, ZHX2, ZNF25, ZNF334, ZNF358, ZNF423, ZNF512B, ZNF768, ZNFX1

Column: 41467_2020_17405_MOESM8_ESM.xlsx-ROSMAP_global_KDA-List_of_the_global_KDs_for_the_ROSMAP_gene_BN
Caption: additional brain regions in the MSBB dataset, the superior temporal gyrus (BM22, Supplementary Data **5**)  Supplementary Data 5
Genes (561): AAK1, ABHD12, ABTB3, ACADSB, ACOT7, ACP2, ACSBG1, ACTL6B, ACTR1A, ADAM22, ADAM23, ADD3, ADGRV1, AFF1, AGT, AIFM3, AJAP1, ALKBH7, ALOX5AP, AMPH, ANK3, ANKFY1, ANLN, AP2S1, AP3B2, AP4B1, APBA2, APLNR, ARAP1, ARHGAP31, ARHGEF11, ARPC5L, ASPHD1, ATG9A, ATL3, ATP13A2, ATP13A4, ATP1B2, ATP2B2, ATP5MJ, ATP6V0B, ATP6V1E1, ATP8A1, ATRNL1, BBS2, BICDL1, BMI1, BMP7, BMPR1B, BOD1L1, BOK, BORCS8, BRD9, BRF1, BRSK1, BRWD1, BSN, C10orf90, C12orf43, C1orf198, CABLES1, CACNA2D1, CADM2, CADPS, CALR, CAMK4, CAMKK1, CAMTA2, CAPG, CARD8, CCDC102A, CCDC184, CCDC188, CCDC57, CD109, CD37, CD81, CDH20, CDH22, CDIPT, CDK14, CDK18, CDV3, CELF3, CFLAR, CGGBP1, CGREF1, CHCHD2, CHGA, CHN2, CHRM3, CHRNB2, CIRBP, CIZ1, CLASP2, CLIC4, CLIP2, CLMN, CLSTN2, CLSTN3, CLTA, CLTB, CLU, CNTN2, COPE, COQ4, COQ8B, CORO1B, CORO6, COTL1, COX15, COX17, CPE, CPLX1, CPNE3, CPQ, CRACDL, CREB3L2, CREG2, CRELD1, CRYAB, CRYM, CSPG5, CST3, CTNNA1, CTSS, CXXC1, CYP4F11, DCAF16, DDAH2, DDR1, DDX17, DECR1, DENND4B, DHX30, DHX36, DIRAS1, DLG4, DLGAP2, DNAJB14, DNAJC6, DNM1, DOCK1, DOCK5, DPY19L3, DTNA, DYNC1I1, DYNC2LI1, ECHS1, EFNB3, ELAVL4, ELMOD1, ELOVL2, ELOVL4, ELOVL5, EML3, EMX2, ENC1, EP300, EPB41L1, EPHA4, EPHX1, ERBB2, ERBB3, ERBIN, F3, FAM107B, FAM131A, FAT1, FBXO41, FBXO9, FCGRT, FERMT2, FHIP1B, FIBP, FKBP5, FLI1, FMNL2, FOLH1, FURIN, G3BP1, G3BP2, GABBR2, GABRA1, GABRA4, GABRG1, GALNT9, GAS2L1, GGT7, GIPR, GLRB, GLS, GNA12, GNG12, GPC1, GPR37, GPRC5B, GRAMD1C, GRAMD2B, GRIA2, GRIN2A, GRINA, GSK3B, GSTA4, HADHB, HDAC11, HERC1, HEXIM1, HHIP, HIP1, HIP1R, HIPK4, HLA-DRA, HMGXB4, HNRNPH1, HP1BP3, HSD11B1L, HSD17B8, HSDL2, HSPBP1, HTRA1, ICA1, IKBKB, IL17RB, IL18, IPCEF1, IQSEC3, ITGA5, ITGB1, ITGB4, KAT2B, KAT6A, KCNA1, KCNAB2, KCNB2, KCNF1, KCNJ10, KCNJ3, KCNMA1, KCNQ2, KCNQ5, KCNT1, KCTD1, KCTD17, KIAA0513, KIAA0930, KIF13B, KIF3C, KIFC2, KLHL17, KMT2C, KNDC1, KTN1, LAMB2, LAMTOR4, LARP6, LASP1NB, LDB3, LETMD1, LIFR, LINGO1, LMTK1, LPCAT4, LRIG1, LRP4, LRRC20, LRRC47, LRRC7, LRRC73, LRRC8B, LUZP1, LYNX1, MAL2, MAN2A2, MAP1LC3A, MAP4K5, MAP7D1, MAPK9, MAPKAPK2, MAPRE1, MAPRE2, MAPT, MARCHF8, MATK, MDH2, MDK, MECR, MEF2C, METTL26, MINDY1, MLC1, MMRN2, MOB3A, MPC2, MRPL55, MTR, MXI1, MYH10, MYL12A, MYO5A, NABP2, NAP1L5, NAPB, NCALD, NCEH1, NCLN, NCOA1, NDRG2, NDUFA5, NDUFV1, NEK3, NEURL1, NEUROD6, NGEF, NHLRC3, NICN1, NIPAL2, NKX6-2, NMRAL1, NOL4, NOXA1, NPEPL1, NPTXR, NSF, NSMCE1, NTRK2, NUDCD3, NXF1, NYAP1, OLFM3, OXR1, P4HB, P4HTM, PAK1, PAN2, PAPLN, PARL, PARP4, PCYOX1L, PDE4DIP, PEF1, PEG3, PEX16, PGBD5, PGP, PHF23, PHF24, PHKG1, PHLDB1, PIP4K2A, PIP4K2B, PIP4K2C, PITPNC1, PJA2, PKN2, PLCD1, PLCL2, PLD2, PLEKHA1, PLEKHH1, PLEKHJ1, PLIN5, PLPP2, PLPP3, PLSCR4, PLXNA4, PNMA3, PNMA8B, PNPLA6, POGK, POLR2G, PPDPF, PPP1R2, PPP3CB, PPP4R2, PPP6R1, PRAG1, PREX1, PRR18, PSD2, PTPA, PTPN5, PTTG1IP, PXK, PYCR3, QDPR, QKI, RAB15, RAB31, RAB6A, RABGGTA, RANBP3L, RAP1A, RAPGEF5, RAPGEFL1, RASGRF1, RBM3, RCC1, REEP2, RETREG2, REX1BD, RFTN2, RHOQ, RHPN2, RIMBP2, RNF207, RNF215, RNF217, RNMT, RPL28, RPL7L1, RPS2, RPSA, RRBP1, RRP1, RUSC2, RXFP1, RYR3, SALL3, SASH1, SATB1, SCAI, SCAMP5, SCD5, SCG2, SCN2A, SCN2B, SCN3B, SCP2, SDHB, SEMA3B, SEPTIN10, SEPTIN9, SERPINI1, SETD1A, SFT2D2, SH3GL2, SH3TC2, SIPA1, SLC12A5, SLC14A1, SLC15A2, SLC27A4, SLC30A3, SLC36A4, SLC38A2, SLC45A3, SLC4A2, SLC4A4, SLC5A3, SLC60A1, SLC66A1, SLC8A2, SLCO1A2, SLCO1C1, SLU7, SMG5, SNAP23, SNCA, SNX33, SP1, SP3, SPACA6, SPATA13, SPATA2L, SPATS2, SPCS1, SPDYE3, SPON1, SPOUT1, SPTBN4, SRGN, SSU72, ST6GALNAC5, STARD10, STAT4, STAU2, STOML1, STOX1, STX1A, STXBP5L, SULT4A1, SV2B, SVOP, SYK, SYN2, SYNGR1, SYT16, SYT3, SYT4, TAB2, TAFA2, TARBP1, TBL3, TCEA2, TCF25, TFPT, TGFB1, TGFBR3, THRB, THY1, TIGD5, TLN1, TMEM125, TMEM130, TMEM132A, TMEM144, TMEM14A, TMEM179, TMEM184B, TMEM25, TMEM63A, TMX1, TNIP2, TNS3, TPI1, TRAM1, TRANK1, TRAPPC6A, TRIM44, TRIM45, TRIM8, TRIP10, TRIP6, TSPAN13, TSPYL4, TXNL4A, U2AF2, UBE2K, UGGT2, UNC13A, UNC5A, UNC79, USP31, VAMP1, VDAC1, VGF, VPS13A, VPS4A, VSTM2A, WDR7, WDR82, WHRN, WLS, WSCD1, XBP1, YES1, YJEFN3, YWHAG, YWHAZ, ZBTB38, ZC3H11A, ZFP36L1, ZHX2, ZNF248, ZNF25, ZNF334, ZNF423, ZNF471, ZNF512B, ZNF768

Column: 41467_2020_17405_MOESM8_ESM.xlsx-ROSMAP_global_KDA-Unnamed_1
Caption: additional brain regions in the MSBB dataset, the superior temporal gyrus (BM22, Supplementary Data **5**)  Supplementary Data 5
Genes (559): AAK1, ABHD12, ABTB3, ACADSB, ACOT7, ACP2, ACSBG1, ACTL6B, ACTR1A, ADAM22, ADAM23, ADD3, ADGRV1, AFF1, AGT, AIFM3, AJAP1, ALKBH7, ALOX5AP, AMPH, ANK3, ANKFY1, ANLN, AP2S1, AP3B2, AP4B1, APBA2, APLNR, ARAP1, ARHGAP31, ARHGEF11, ARPC5L, ASPHD1, ATG9A, ATL3, ATP13A2, ATP13A4, ATP1B2, ATP2B2, ATP5MJ, ATP6V0B, ATP6V1E1, ATP8A1, ATRNL1, BBS2, BICDL1, BMI1, BMP7, BMPR1B, BOD1L1, BOK, BORCS8, BRD9, BRF1, BRSK1, BRWD1, BSN, C10orf90, C12orf43, C1orf198, CABLES1, CACNA2D1, CADM2, CADPS, CALR, CAMK4, CAMKK1, CAMTA2, CAPG, CARD8, CCDC102A, CCDC184, CCDC188, CCDC57, CD109, CD37, CD81, CDH20, CDH22, CDIPT, CDK14, CDK18, CDV3, CELF3, CFLAR, CGGBP1, CGREF1, CHCHD2, CHGA, CHRM3, CHRNB2, CIRBP, CIZ1, CLASP2, CLIC4, CLIP2, CLMN, CLSTN2, CLSTN3, CLTA, CLTB, CLU, CNTN2, COPE, COQ4, COQ8B, CORO1B, CORO6, COTL1, COX15, COX17, CPE, CPLX1, CPNE3, CPQ, CRACDL, CREB3L2, CREG2, CRELD1, CRYAB, CRYM, CSPG5, CST3, CTNNA1, CTSS, CXXC1, CYP4F11, DCAF16, DDAH2, DDR1, DDX17, DECR1, DENND4B, DHX30, DHX36, DIRAS1, DLG4, DLGAP2, DNAJB14, DNAJC6, DNM1, DOCK1, DOCK5, DPY19L3, DTNA, DYNC1I1, DYNC2LI1, ECHS1, EFNB3, ELAVL4, ELMOD1, ELOVL2, ELOVL4, ELOVL5, EML3, EMX2, ENC1, EP300, EPB41L1, EPHA4, EPHX1, ERBB2, ERBB3, ERBIN, F3, FAM107B, FAM131A, FAT1, FBXO41, FBXO9, FCGRT, FERMT2, FHIP1B, FIBP, FKBP5, FLI1, FMNL2, FOLH1, FURIN, G3BP1, G3BP2, GABBR2, GABRA1, GABRA4, GABRG1, GALNT9, GAS2L1, GGT7, GIPR, GLRB, GLS, GNA12, GNG12, GPC1, GPR37, GPRC5B, GRAMD1C, GRAMD2B, GRIA2, GRIN2A, GRINA, GSK3B, GSTA4, HADHB, HDAC11, HERC1, HEXIM1, HHIP, HIP1, HIP1R, HIPK4, HLA-DRA, HMGXB4, HNRNPH1, HP1BP3, HSD11B1L, HSD17B8, HSDL2, HSPBP1, HTRA1, ICA1, IKBKB, IL17RB, IL18, IPCEF1, IQSEC3, ITGA5, ITGB1, ITGB4, KAT2B, KAT6A, KCNA1, KCNAB2, KCNB2, KCNF1, KCNJ10, KCNJ3, KCNMA1, KCNQ2, KCNQ5, KCNT1, KCTD1, KCTD17, KIAA0513, KIAA0930, KIF13B, KIF3C, KIFC2, KLHL17, KMT2C, KNDC1, KTN1, LAMB2, LAMTOR4, LARP6, LASP1NB, LDB3, LETMD1, LIFR, LINGO1, LMTK1, LPCAT4, LRIG1, LRP4, LRRC20, LRRC47, LRRC7, LRRC73, LRRC8B, LUZP1, LYNX1, MAL2, MAN2A2, MAP1LC3A, MAP4K5, MAP7D1, MAPK9, MAPKAPK2, MAPRE1, MAPRE2, MAPT, MARCHF8, MATK, MDH2, MDK, MECR, MEF2C, METTL26, MINDY1, MLC1, MMRN2, MOB3A, MPC2, MRPL55, MTR, MXI1, MYH10, MYL12A, MYO5A, NABP2, NAP1L5, NAPB, NCALD, NCEH1, NCLN, NCOA1, NDRG2, NDUFA5, NDUFV1, NEK3, NEURL1, NEUROD6, NGEF, NHLRC3, NICN1, NIPAL2, NKX6-2, NMRAL1, NOL4, NOXA1, NPTXR, NSF, NSMCE1, NTRK2, NUDCD3, NXF1, NYAP1, OLFM3, OXR1, P4HB, P4HTM, PAK1, PAN2, PAPLN, PARL, PARP4, PCYOX1L, PDE4DIP, PEF1, PEG3, PEX16, PGBD5, PGP, PHF23, PHF24, PHKG1, PHLDB1, PIP4K2A, PIP4K2B, PIP4K2C, PITPNC1, PJA2, PKN2, PLCD1, PLCL2, PLD2, PLEKHA1, PLEKHH1, PLEKHJ1, PLIN5, PLPP2, PLPP3, PLSCR4, PLXNA4, PNMA3, PNMA8B, PNPLA6, POGK, POLR2G, PPDPF, PPP1R2, PPP3CB, PPP4R2, PPP6R1, PRAG1, PREX1, PRR18, PSD2, PTPA, PTPN5, PTTG1IP, PXK, PYCR3, QDPR, QKI, RAB15, RAB31, RAB6A, RABGGTA, RANBP3L, RAP1A, RAPGEF5, RAPGEFL1, RASGRF1, RBM3, RCC1, REEP2, RETREG2, REX1BD, RFTN2, RHOQ, RHPN2, RIMBP2, RNF207, RNF215, RNF217, RNMT, RPL28, RPL7L1, RPS2, RPSA, RRBP1, RRP1, RUSC2, RXFP1, RYR3, SALL3, SASH1, SATB1, SCAI, SCAMP5, SCD5, SCG2, SCN2A, SCN2B, SCN3B, SCP2, SDHB, SEMA3B, SEPTIN10, SEPTIN9, SERPINI1, SETD1A, SFT2D2, SH3GL2, SH3TC2, SIPA1, SLC12A5, SLC14A1, SLC15A2, SLC27A4, SLC30A3, SLC36A4, SLC38A2, SLC45A3, SLC4A2, SLC4A4, SLC5A3, SLC60A1, SLC66A1, SLC8A2, SLCO1A2, SLCO1C1, SLU7, SMG5, SNAP23, SNCA, SNX33, SP1, SP3, SPACA6, SPATA13, SPATA2L, SPATS2, SPCS1, SPDYE3, SPON1, SPOUT1, SPTBN4, SRGN, SSU72, ST6GALNAC5, STARD10, STAT4, STAU2, STOML1, STOX1, STX1A, STXBP5L, SULT4A1, SV2B, SVOP, SYK, SYN2, SYNGR1, SYT16, SYT3, SYT4, TAB2, TAFA2, TARBP1, TBL3, TCEA2, TCF25, TFPT, TGFB1, TGFBR3, THRB, THY1, TIGD5, TLN1, TMEM125, TMEM130, TMEM132A, TMEM144, TMEM14A, TMEM179, TMEM184B, TMEM25, TMEM63A, TMX1, TNIP2, TNS3, TPI1, TRAM1, TRANK1, TRAPPC6A, TRIM44, TRIM45, TRIM8, TRIP10, TRIP6, TSPAN13, TSPYL4, TXNL4A, U2AF2, UBE2K, UGGT2, UNC13A, UNC5A, UNC79, USP31, VAMP1, VDAC1, VGF, VPS13A, VPS4A, VSTM2A, WDR7, WDR82, WHRN, WLS, WSCD1, XBP1, YES1, YJEFN3, YWHAG, YWHAZ, ZBTB38, ZC3H11A, ZFP36L1, ZHX2, ZNF248, ZNF25, ZNF334, ZNF423, ZNF471, ZNF512B, ZNF768

Column: 41467_2020_17405_MOESM7_ESM.xlsx-common_e_p_QTL-Table_defining_the_e-_and_p-QTL_under_shared_SNP_control; 41467_2020_17405_MOESM7_ESM.xlsx-common_e_p_QTL-Unnamed_1; 41467_2020_17405_MOESM7_ESM.xlsx-CIT_gene_to_protein-Table_with_the_results_of_the_CIT_test_for_genes_and_proteins_under_shared_SNP_control_for_the_gene_parent_model; 41467_2020_17405_MOESM7_ESM.xlsx-CIT_protein_to_gene-Table_with_the_results_of_the_CIT_test_for_genes_and_proteins_under_shared_SNP_control_for_the_protein_parent_model_reactive_model
Caption: We found **4**  Supplementary Data 4
Genes (33): ACADS, AGL, AGT, ALAD, ALDH4A1, ALDH7A1, ALDH9A1, ASRGL1, BPHL, CA4, CAB39L, CAPG, CRYZ, EPHX2, FAM162A, FDXR, GGCT, GSDME, GSTM3, GSTM5, GSTT2B, HIBCH, LY6H, NAXE, NIT2, NSF, PDIA4, PEPD, PFAS, S100A13, SFXN3, SRR, TXNRD2

Column: 41467_2020_17405_MOESM7_ESM.xlsx-eProteins_forNetwork-Unnamed_1
Caption: We found **4**  Supplementary Data 4
Genes (157): ABHD10, ABHD11, ACADM, ACADS, ACOT2, ACP1, AGL, AGT, AK1, AK5, AKR1A1, AKR7A2, ALAD, ALDH4A1, ALDH5A1, ALDH6A1, ALDH7A1, ALDH9A1, ANKRD29, ANXA1, ANXA5, AP2A2, ASMTL, ASRGL1, ATIC, ATP1B3, AUH, BKGD, BPHL, CA4, CAB39L, CAPG, CBR1, CBS, CD200, CD99, CKMT1A, CMPK1, CPNE1, CPPED1, CPT2, CRYAB, CRYZ, CYB5R3, D2HGDH, DBNL, DCXR, DDT, DGLUCY, DMAC2L, DPP7, DPYSL4, ECH1, ECHS1, ECI1, ECI2, EMC1, EPHX2, FAM162A, FARP1, FDPS, FDXR, FLOT2, GART, GDA, GGCT, GLIPR2, GLRX5, GNB4, GOT1, GPX1, GSDME, GSN, GSTM1, GSTM2, GSTM3, GSTM5, GSTO1, GSTP1, GSTT2B, GSTZ1, HAPLN4, HDHD3, HEBP2, HIBCH, HPCA, HSD17B4, IDH3A, ITPA, IVD, LGALS1, LGALS3, LLGL1, LY6H, MAP1S, MAPT, ME3, MMAB, MMUT, MPI, MTHFD1, MTMR1, NAXD, NAXE, NIPSNAP1, NIPSNAP2, NIT2, NNT, NQO1, NQO2, NSF, NT5DC3, P2RX7, PCCA, PDIA4, PEPD, PFAS, PFKP, PGM1, PGM2L1, PITRM1, PLCD1, PNPO, PON2, PPA1, PPID, PPIL1, PPIL3, PSAT1, PTGR2, RBP1, RIDA, RNH1, RNPEP, S100A13, SDR39U1, SELENBP1, SFXN3, SLC1A4, SLC25A12, SNX30, SOD2, SPCS2, SRR, SYN3, SYT1, TBC1D17, TBCD, TIMM44, TKT, TRAP1, TXNRD2, UBR4, UCHL3, UQCR10, VAT1, WARS1

Column: 41467_2020_17405_MOESM6_ESM.xlsx-Union_DE_genes-Union_of_DE_genes_across_all_AD_traits_at_FDR_0_05_that_is_projected_onto_the_gene_co-expression_network
Caption: The GCN was comprised of 24,865 genes and 29 modules (Fig. 1b, Supplementary Data **3**)  Supplementary Data 3
Genes (581): A2ML1, ABCC2, ABHD11, ABHD17A, ABLIM1, ADAM11, ADAMTS2, ADAMTSL3, ADCYAP1, ADCYAP1R1, ADRA1A, ADRA1D, ADTRP, AEBP1, AFF1, AHNAK, AIMP2, AK4, AKAP19, AKIP1, ALDH1A1, ALDH2, ALDOC, ALKBH6, AMZ2, ANAPC15, ANGPT1, ANKFY1, ANKRD24, ANKRD30BL, ANKRD36B, ANKRD45, ANO6, ANTXR1, APAF1, ARFRP1, ARHGAP15, ARHGAP28, ARHGDIG, ARL6IP4, ARMC3, ARPC5L, ASIC2, ASPHD1, ASPHD2, ASXL1, ASXL2, ATP2B4, ATP5MF, ATP5MF-PTCD1, ATP5PD, ATP9B, AURKAIP1, B3GLCT, BCL9, BEGAIN, BEND5, BEX3, BEX4, BEX5, BMP2K, BNIP3, BOLA3, BRSK1, BTN3A3, C1QTNF2, C1orf122, C2CD4C, C4A, C4B, C6orf118, CA11, CASP2, CBL, CBLB, CBX5, CCDC117, CCDC160, CCDC190, CCDC51, CCDC6, CCS, CCSER1, CD109, CDH2, CDH6, CDKN2D, CDS2, CDYL, CENATAC, CFAP298-TCP10L, CFAP46, CFAP54, CHCHD6, CHLSN, CHST8, CIPC, CLDN10, CLTA, CMBL, CMTM4, CNOT1, CNOT6, CNPY2, COBL, COL21A1, COL24A1, COL26A1, COL4A6, COPS9, COX4I1, COX5B, COX6A1, CPNE9, CRCP, CREB1, CRH, CSRP1, CSTPP1, CTR9, CTSF, CXCR4, CXXC4, CYP39A1, DAAM1, DACT1, DCAF7, DCHS2, DCT, DDIT4L, DDRGK1, DDT, DDTL, DGKH, DIMT1, DIPK2A, DIXDC1, DNAAF11, DNAL4, DNALI1, DPCD, DPP7, DPYSL3, DRAP1, DUS2, DUSP4, DUSP6, DYNLL2, EBNA1BP2, ECM2, EDA, EDF1, EFHC2, EGFL7, EML6, ENAH, ENHO, ENPP1, EPCIP, EPHA7, ERAP1, ERC2, ERMP1, ETFA, ETFB, ETV1, EVI2B, EXOSC4, F12, FAM117B, FAM120C, FAM131A, FAM20A, FAM32A, FANCE, FAT4, FBXL12, FDX2, FGFBP3, FGGY, FNDC4, FOXJ1, FOXN3, FOXO1, FUT9, GALE, GAP43, GAS2, GAS2L3, GFAP, GJA1, GMNC, GNAL, GNG12, GNPTG, GOLPH3L, GOLT1A, GPRIN3, GRAMD2B, GRIN3A, GRIPAP1, GRK4, GRM8, GSPT1, GSS, GTF3C4, GUCY1A1, GUK1, H2AZ2, HABP4, HAGH, HAGHL, HES4, HIPK1, HLA-DOA, HMBOX1, HOPX, HRH3, HS3ST5, HSD11B1L, HSPB3, HTR4, ICA1, IGFBP5, IGSF6, IL36R, IMP4, INO80D, IQCK, IQGAP3, ISOC1, ITGAL, ITGAX, ITPA, IZUMO4, JADE3, JAM2, KAT6A, KAT8, KCNA6, KCNJ10, KCNJ2, KCNN2, KDSR, KIAA1958, KIF24, KIF2A, KLF3, KLHDC9, KLHL13, KREMEN2, KRTAP5-2, LAGE3, LAMTOR4, LBHD1, LCOR, LIMCH1, LIMD2, LIN7B, LOC124904542, LOC730098, LONRF3, LPAR4, LPIN1, LPIN2, LPL, LPXN, LRRC55, LSM4, LYRM4, MAD1L1, MAF, MAFB, MAP1LC3A, MAP3K1, MAP3K20, MAPK11, MATCAP1, MAZ, MED13, MED13L, MEGF10, MEGF9, MEIS3, MGAT4A, MICOS13, MISP3, MITF, MLIP, MOB1B, MRPL2, MRPL20, MRPL28, MRPL30, MRPL41, MRPL51, MRPS18A, MRPS6, MRTO4, MS4A14, MSANTD3, MSL2, MSRB3, MTSS1, MVD, MYL5, MZT2A, MZT2B, N4BP1, N4BP2, NABP2, NAT16, NAT9, NCAPD3, NCOA1, NCOA2, NDNF, NDRG2, NDUFA1, NDUFA13, NDUFA2, NDUFA3, NDUFA6, NDUFA7, NDUFAB1, NDUFB8, NDUFB9, NDUFC2-KCTD14, NDUFS5, NEBL, NEDD8, NEDD8-MDP1, NFAT5, NFIA, NID2, NKD2, NOC2L, NOL3, NOX4, NPNT, NPTX2, NPY1R, NR1D2, NR2C2, NRN1, NXPH3, OCA2, OCIAD2, OGFRL1, OLFML1, OPRK1, OR6A2, OSGIN2, PABPC1, PADI2, PAG1, PALLD, PAPOLG, PAQR3, PARD3B, PBRM1, PBX1, PCDH10, PCDH18, PCNX2, PCSK1, PCYT2, PDCD6, PDE10A, PDZD11, PDZRN3, PEG10, PELI1, PELI2, PFDN6, PIN1, PKP1, PLA2G12A, PLCB4, PLCE1, PLCXD2, PLEKHA8, PLEKHJ1, PLXDC2, PMVK, POLR3B, POSTN, POU3F2, PPEF1, PPP1R12C, PPP1R1C, PRDM1, PRDX5, PRKAG1, PRKRIP1, PRLR, PROX1, PRUNE1, PSMB1, PSMC3, PSMD4, PTAFR, PTCD1, PTCHD1, PTGES3L, PURA, PYM1, RAB37, RANBP1, RAPGEF4, RASSF3, RASSF9, RB1CC1, RBMX2, RCBTB2, RDH12, RERG, RFX7, RFX8, RGMB, RIDA, RIIAD1, RIMS1, RIMS2, RMND5A, RNF130, RNF169, RNF181, ROMO1, ROS1, RPAIN, RPH3A, RPS6KA5, RSPH9, RUNX2, SAMD14, SCFD2, SCG2, SCGN, SCRN1, SDHAF1, SEC31B, SERGEF, SFRP2, SFT2D2, SGCG, SH2D5, SHC3, SHD, SHISA2, SHISA6, SHISA9, SIAH3, SIRT1, SIRT5, SLC16A10, SLC25A16, SLC25A30, SLC2A9, SLC35H1, SLC66A2, SLC67A1, SLC67A2, SLCO3A1, SMAD4, SMIM12, SMIM24, SMS, SNTG2, SOAT1, SORCS3, SOS1, SOWAHC, SOX6, SP1, SPARCL1, SPEF1, SPIN2B, SPON2, SRSF10, SST, ST6GAL2, ST6GALNAC6, ST8SIA4, STAG1, STMN3, STMP1, SUPT3H, SURF2, SYNE2, SYT12, SYT6, SYTL2, SYTL3, TAB2, TAMALIN, TASP1, TBC1D5, TBL1X, TCEA3, TCERG1L, TCP11L2, TEAD1, TEC, TET2, TFPT, TGFB2, TGFBR3, TGOLN2, THOP1, TIMELESS, TIMM13, TIMM23B, TIMP2, TINAG, TMA7, TMED10, TMEM141, TMEM182, TMEM191C, TMEM205, TMEM38A, TMEM47, TMEM64, TNRC6B, TOR3A, TPI1, TPM3, TRABD2A, TRPC4, TUBB2A, TUBGCP4, TXN, UBE2M, UBN2, UBXN2B, UBXN7, UNC13C, UNC5C, UQCC4, UQCR10, UQCR11, USP30, UST, UTP18, UTS2, VCAN, VGF, VMA12, VPS25, VWA3B, VWA5B2, WNT10B, WWOX, WWP1, XRRA1, YAP1, YJEFN3, YPEL4, YY1, ZBED6, ZBTB34, ZBTB38, ZBTB5, ZC3H11A, ZC3H11C, ZCCHC14, ZCCHC7, ZDHHC15, ZDHHC22, ZDHHC23, ZFP36L1, ZFP36L2, ZNF169, ZNF215, ZNF507, ZNF704, ZNF792, ZNF804A, ZNF804B, ZNF81

Column: 41467_2020_17405_MOESM6_ESM.xlsx-Union_DE_genes-Unnamed_1
Caption: The GCN was comprised of 24,865 genes and 29 modules (Fig. 1b, Supplementary Data **3**)  Supplementary Data 3
Genes (584): A2ML1, ABCC2, ABHD11, ABHD17A, ABLIM1, ADAM11, ADAMTS2, ADAMTSL3, ADCYAP1, ADCYAP1R1, ADRA1A, ADRA1D, ADTRP, AEBP1, AFF1, AHNAK, AIMP2, AK4, AKAP19, AKIP1, ALDH1A1, ALDH2, ALDOC, ALKBH6, AMZ2, ANAPC15, ANGPT1, ANKFY1, ANKRD24, ANKRD30BL, ANKRD36B, ANKRD45, ANO6, ANTXR1, APAF1, ARFRP1, ARHGAP15, ARHGAP28, ARHGDIG, ARL6IP4, ARMC3, ARPC5L, ASIC2, ASPHD1, ASPHD2, ASXL1, ASXL2, ATP2B4, ATP5MF, ATP5MF-PTCD1, ATP5PD, ATP9B, AURKAIP1, B3GLCT, BCL9, BEGAIN, BEND5, BEX3, BEX4, BEX5, BMP2K, BNIP3, BOLA3, BRSK1, BTN3A3, C1QTNF2, C1orf122, C2CD4C, C2orf15, C4A, C4B, C6orf118, CA11, CASP2, CBL, CBLB, CBX5, CCDC117, CCDC160, CCDC190, CCDC51, CCDC6, CCS, CCSER1, CD109, CDH2, CDH6, CDKN2D, CDS2, CDYL, CENATAC, CFAP46, CFAP54, CHCHD6, CHLSN, CHST8, CIPC, CLDN10, CLTA, CMBL, CMTM4, CNOT1, CNOT6, CNPY2, COBL, COL21A1, COL24A1, COL26A1, COL4A6, COPS9, COX4I1, COX5B, COX6A1, CPNE9, CRCP, CREB1, CRH, CSRP1, CSTPP1, CTR9, CTSF, CXCR4, CXXC4, CYP39A1, DAAM1, DACT1, DCAF7, DCHS2, DCT, DDIT4L, DDRGK1, DDT, DDTL, DGKH, DHRS11, DIMT1, DIPK2A, DIXDC1, DNAAF11, DNAL4, DNALI1, DPCD, DPP7, DPYSL3, DRAP1, DUS2, DUSP4, DUSP6, EBNA1BP2, ECM2, EDA, EDF1, EFHC2, EGFL7, EML6, ENAH, ENHO, ENPP1, EPCIP, EPHA7, ERAP1, ERC2, ERMP1, ETFA, ETFB, ETV1, EVI2B, EXOSC4, F12, FAM117B, FAM120C, FAM131A, FAM20A, FAM32A, FANCE, FAT4, FBXL12, FDX2, FGFBP3, FGGY, FNDC4, FOXJ1, FOXN3, FOXO1, FUT9, GABRQ, GALE, GAP43, GAS2, GAS2L3, GFAP, GJA1, GMNC, GNAL, GNG12, GNPTG, GOLPH3L, GOLT1A, GPRIN3, GRAMD2B, GRIN3A, GRIPAP1, GRK4, GRM8, GSPT1, GSS, GTF3C4, GUCY1A1, GUK1, H2AZ2, HABP4, HAGH, HAGHL, HES4, HIPK1, HLA-DOA, HMBOX1, HOPX, HRH3, HS3ST5, HSD11B1L, HSPB3, HTR4, ICA1, IGFBP5, IGSF6, IL36R, IMP4, INO80D, IQCK, IQGAP3, ISOC1, ITGAL, ITGAX, ITPA, IZUMO4, JADE3, JAM2, KAT6A, KAT8, KCNA6, KCNJ10, KCNJ2, KCNN2, KDSR, KIAA1958, KIF24, KIF2A, KLF3, KLHDC9, KLHL13, KREMEN2, KRTAP5-2, LAGE3, LAMTOR4, LCOR, LIMCH1, LIMD2, LIN7B, LONRF3, LPAR4, LPIN1, LPIN2, LPL, LPXN, LRRC55, LSM4, LYRM4, MAD1L1, MAF, MAFB, MAP1LC3A, MAP3K1, MAP3K20, MAPK11, MATCAP1, MAZ, MED13, MED13L, MEGF10, MEGF9, MEIS3, MGAT4A, MICOS13, MITF, MLIP, MOB1B, MRPL2, MRPL20, MRPL28, MRPL30, MRPL41, MRPL51, MRPS18A, MRPS21, MRPS6, MRTO4, MS4A14, MSANTD3, MSL2, MSRB3, MTSS1, MVD, MYL5, MYO19, MZT2A, MZT2B, N4BP1, N4BP2, NABP2, NAT16, NAT9, NCAPD3, NCOA1, NCOA2, NDNF, NDRG2, NDUFA1, NDUFA13, NDUFA2, NDUFA3, NDUFA6, NDUFA7, NDUFAB1, NDUFB8, NDUFB9, NDUFC2-KCTD14, NDUFS5, NEBL, NEDD8, NEDD8-MDP1, NFAT5, NFIA, NID2, NKD2, NOC2L, NOL3, NOX4, NPNT, NPTX2, NPY1R, NR1D2, NR2C2, NRN1, NXPH3, OCA2, OCIAD2, OGFRL1, OLFML1, OPRK1, OR6A2, OSGIN2, PABPC1, PADI2, PAG1, PALLD, PAPOLG, PAQR3, PARD3B, PBRM1, PBX1, PCDH10, PCDH18, PCNX2, PCSK1, PCYT2, PDCD6, PDE10A, PDZD11, PDZRN3, PEG10, PELI1, PELI2, PFDN6, PIN1, PKP1, PLA2G12A, PLCB4, PLCE1, PLCXD2, PLEKHA8, PLEKHJ1, PLXDC2, PMS2, PMVK, POLR3B, POSTN, POU3F2, PPEF1, PPP1R12C, PPP1R1C, PRDM1, PRDX5, PRKAG1, PRKRIP1, PRLR, PROX1, PRUNE1, PSMB1, PSMC3, PSMD4, PTAFR, PTCD1, PTCHD1, PTGES3L, PURA, PYM1, RAB37, RANBP1, RAPGEF4, RASSF3, RASSF9, RB1CC1, RBMX2, RCBTB2, RDH12, RERG, RFX7, RFX8, RGMB, RIDA, RIIAD1, RIMS1, RIMS2, RMND5A, RNF130, RNF169, RNF181, ROMO1, ROS1, RPAIN, RPH3A, RPS6KA5, RSPH9, RUNX2, SAMD14, SCFD2, SCG2, SCGN, SCRN1, SDHAF1, SDIM1, SEC31B, SERGEF, SFRP2, SFT2D2, SGCG, SH2D5, SHC3, SHD, SHISA2, SHISA6, SHISA9, SIAH3, SIRT1, SIRT5, SLC16A10, SLC25A16, SLC25A30, SLC25A53, SLC2A9, SLC35H1, SLC66A2, SLC67A1, SLC67A2, SLCO3A1, SMAD4, SMIM12, SMIM24, SMS, SNTG2, SOAT1, SORCS3, SOS1, SOWAHC, SOX6, SP1, SPARCL1, SPEF1, SPIN2B, SPON2, SRSF10, SST, ST6GAL2, ST6GALNAC6, ST8SIA4, STAG1, STMN3, STMP1, SUPT3H, SURF2, SYNE2, SYT12, SYT6, SYTL2, SYTL3, TAB2, TAMALIN, TASP1, TBC1D5, TBL1X, TCEA3, TCERG1L, TCP11L2, TEAD1, TEC, TET2, TFPT, TGFB2, TGFBR3, TGOLN2, THOP1, TIMELESS, TIMM13, TIMM23B, TIMP2, TINAG, TMA7, TMED10, TMEM141, TMEM182, TMEM191C, TMEM205, TMEM38A, TMEM47, TMEM64, TNRC6B, TOR3A, TPI1, TPM3, TRABD2A, TRMT9B, TRPC4, TUBB2A, TUBGCP4, TXN, UBE2M, UBN2, UBXN2B, UBXN7, UNC13C, UNC5C, UQCC4, UQCR10, UQCR11, USP30, UST, UTP18, UTS2, VCAN, VGF, VMA12, VPS25, VWA3B, VWA5B2, WNT10B, WWOX, WWP1, XRRA1, YAP1, YJEFN3, YPEL4, YY1, ZBED6, ZBTB34, ZBTB38, ZBTB5, ZC3H11A, ZCCHC14, ZCCHC7, ZDHHC15, ZDHHC22, ZDHHC23, ZFP36L1, ZFP36L2, ZNF169, ZNF215, ZNF507, ZNF668, ZNF704, ZNF792, ZNF804A, ZNF804B, ZNF81
